Paper: PMC2884143
Source: Rummagene, which extracts columns of genes from supplementary tables. Genes are given as human symbols even where the study used another organism, and not in the table's order.

Column: v1.xml-Table_2-Receptor_Gene
Genes (13): KIR2DL1 KIR2DL4 KIR2DS1 KIR2DS2 KIR2DS3 KIR2DS4 KIR2DS5 KIR3DL1 KIR3DL2 KIR3DS1 KLRK1 LAIR1 NCR3
